Paper: PMC5803269
Gene lists read by software from the paper's tables and supplementary files (Rummagene). Names were converted to human gene symbols, whatever the organism studied; row order is not kept.

Column: 41467_2018_2926_MOESM7_ESM.xls-SupplData5-Supplementary_Data_5_The_proteome_of_aged_human_microglia_A_list_of_LC-MS_detected_microglia_proteins_and_their_relative_abundance
Caption: therefore affect cellular function, we also generated a proteomic profile from one sample of **5**  Supplementary Data 5
Genes (684): DNAH9, LCP1, KRT14, RNH1, DYNLRB1, AP1B1, UBA1, FTL, PTGES3, HNRNPU, SOD2, NOL3, MAP4, CALM1, VCP, PPIB, SNRNP70, DDX19A, BLVRB, PARP10, DENR, FTH1, MTMR6, PAF1, PRKAR1A, ELAVL1, WBP2, KHSRP, DDX39B, CYB5A, KRT1, NUCKS1, RPL22, SGSH, PKM, PFKP, ANXA6, LMNA, YTHDC1, RANBP1, CP, VPS35, SUMO1, ACTN4, NME1, TDRD9, HSPA6, NFKBIB, RCN2, TWF2, KRT10, TMOD1, KCTD12, USO1, VDAC1, LSM12, BCAS4, KRT9, DCN, PDIA3, VPS37A, CEP135, KATNAL2, ARF5, HNRNPR, LRRFIP1, PSMB6, NUTF2, DNAJB1, TUBA1B, PPA1, PRSS1, SNU13, NUDC, YWHAZ, PRKDC, NPM1, CPPED1, SELENOM, HINT1, PRDX3, NUCB1, SZRD1, HEBP1, ADRM1, CAPNS1, TRIOBP, NASP, TOR1AIP1, ENO2, GSPT1, SH3GLB1, CCT4, APOE, GUK1, HGS, TUBA1A, TPI1, CETN3, RCOR2, RBBP7, EIF6, TPM4, COL6A1, CA9, SHROOM2, CALR, TBCB, HP, CHGB, S100A10, HBD, HDLBP, APBB1IP, RWDD1, CFL2, DCTN4, EIF3I, HRNR, TIAL1, SH3KBP1, B2M, PRDX1, YWHAH, CAPZA1, ANK1, DPYSL3, YBX1, ACP1, SRSF7, CBX3, HSPA8, CRABP1, CLNS1A, CAPG, H2AC20, HSPA5, ST8SIA3, HNRNPK, LMNB2, CHMP5, ARCN1, CHMP4B, LMNB1, LSM5, TTC1, MCM2, PTMS, PRMT5, TPPP3, ZC3H18, ANXA3, RPLP2, CYB5B, GRID2, HS1BP3, RRBP1, CTNNA1, TMSB10, PSMD2, KRT17, PEX19, QDPR, C1QBP, YIPF3, NUCB2, DLG1, ACAT1, SMS, FUBP3, AIMP1, PMFBP1, RPL14, SQSTM1, ATP5F1A, WDR1, PSMA3, NUDT5, BANF1, IPO7, P4HA1, RPLP0, HNRNPH3, AHCY, CLTC, BPNT1, COL6A2, CCT2, SPTAN1, TUBB6, AHNAK, S100A4, AKR1B1, COL3A1, ZFHX4, ARHGDIA, IFI35, EIF3B, CAPZA2, PCBP2, KRT6B, SST, PXN, H4C1, DARS1, CWC27, CORO1C, P3H3, IDE, SCP2, COL6A3, ANXA1, COL12A1, GPI, HSP90AA1, CSTB, PGK1, YWHAB, ENO1, MANF, AKAP12, OTUB1, PGRMC1, TPM2, ECHS1, VBP1, KRT85, GOLGA4, SH3GL1, POSTN, GTF3C6, PSMA4, PGAM1, MAT2B, SEMA7A, PCNX1, IQGAP1, UBE2L3, CKAP4, GSTP1, CAPZB, HSPA1A, PDLIM4, HNRNPAB, TGFBI, DDX5, TMEM240, LARP1, CD44, MYOF, MRPL46, TRIM73, LUM, CTTN, PDCD6IP, PSMC4, TKT, DCD, LONP1, TPM3, KRT31, HSPD1, HSPA9, PABPC1, CORO1A, HK1, VCL, ALDOA, GSR, MARCKS, GSN, PRPSAP1, GFM2, BSDC1, CACYBP, ARL3, HSPA4, CLIC4, GGH, CDC42EP4, GYG1, CSNK2B, RCN1, NEFL, FLNA, CANX, ETFA, PRDX4, RCN3, YWHAG, CRABP2, DPYSL2, KRT75, SF1, ZYX, TMSB4X, ALPK1, APOA1, PSMA7, PHGDH, INPPL1, LGALS3BP, HNRNPC, PIR, DBN1, PIN1, RBM4B, PPIA, IDH3A, RPS28, CBX1, EIF3M, LDHA, ACTA1, EEF1B2, KRT18, PLEC, SEL1L, S100A6, HEBP2, EIF3G, CTSZ, ERH, SEC13, PQBP1, CAP1, TUFM, SYNCRIP, RPS15A, SERBP1, MSN, SAFB, PABPN1, RPSA, PTMA, TCEA1, GOLIM4, PSMA5, DCTPP1, DSTN, QPRT, GMFB, USP49, CSDE1, UQCRH, PSMB9, ABCG1, AHNAK2, SATL1, PLIN3, NONO, ALDOC, DDX39A, SRSF1, ALB, FBLN1, ATP5F1B, ARHGDIB, FAM114A1, GAPDH, FUS, SSB, AGA, TUBB3, NAP1L1, MXRA7, SF3B1, BTF3L4, HNRNPL, PAIP2, FGB, LCN1, SEPHS1, TMOD3, ARHGAP18, CA2, MDH1, C2orf76, PDIA6, HNRNPF, PA2G4, CAPN2, RACK1, CLU, PDCD5, PSMB7, EIF2S1, HSD17B4, HNRNPA2B1, SEC31A, TARDBP, EEF1D, CNN2, GNB2, MRFAP1, FKBP4, MIPOL1, PFN1, PFN2, TIMP1, CORO7, ARMC8, PELP1, MDH2, DYNC1I2, LDHB, MVP, SNRNP200, PPFIBP1, FN1, MYH9, APIP, PSMD1, CORO1B, COL1A2, BASP1, CBR1, S100A13, ACTG1, DENND6B, S100A7, DNAJA1, STAG1, PCBP1, MYH10, RPL11, SYAP1, ETF1, NAP1L4, STIP1, H2BC13, TPT1, RPS7, KIFBP, CHGA, COL1A1, ATP6V1G1, TUBB4A, FGG, CAMK2D, UBE2O, RBMX, YWHAQ, MRPL44, TFG, FGA, TALDO1, PSMA6, AKAP8, APOC3, CFL1, RANBP2, LASP1, MESD, RBX1, CNN3, PPME1, IPO5, NRXN1, SRSF2, SNX21, LRPAP1, PLLP, RPS3, USP5, CIAPIN1, RBM8A, HSPB1, IDH1, HSP90B1, DDRGK1, GRPEL1, KRT16, WASHC2A, TXNDC9, YWHAE, FLNB, RPL17, DAZAP1, NES, TAGLN2, PCNT, VMP1, PRPF8, EDF1, GPX1, FAM107B, NACA, RGS10, PPM1G, CAPN1, LGALS1, PSMA1, BGN, ATRX, CUTA, SLK, MAP1A, QKI, COPB2, ARPC4, MIF, HLA-B, IMPA1, TMPO, DAB2, TLN1, ANXA2, GSS, PSMA2, KRT72, ASPH, HNRNPH1, CMPK1, COA4, UBA52, BTF3, HNRNPD, H1-5, TXNDC12, HCLS1, CLIC1, PDHX, P4HB, PRKCSH, DMXL1, ACTBL2, HNRNPA3, SFPQ, SUB1, ENO3, JAK2, EIF2S2, H2AC14, BMS1, TUBB, NUCLEOLIN, FKBP3, SEC14L3, BIN1, GCG, SET, PSME1, CHCHD4, ARPC3, ACTN1, INF2, EIF1AX, TXLNA, COL14A1, EMILIN1, RBM3, PDS5A, GOLGB1, ANXA5, HYI, CD14, AK1, DDX17, RASA1, CCT5, STRAP, MCM5, HYOU1, MYO5A, ALDH2, PSMC3, VASP, MCM3, RUVBL1, CD99, PDCL3, PBK, DNM1, YBX3, CAVIN1, TUBB4B, HBA1, UBXN1, MYL12A, CETN2, RELA, SKP1, S100A9, SUMF2, EIF5A2, KRT2, HNRNPA1, DNAJB11, PPP1R7, CCT6A, NIPSNAP3A, GANAB, MYDGF, SSBP1, PURA, KRT8, CTSD, RPS23, COPS9, PGLS, EIF3F, FASN, MAPRE1, XRCC5, SDF4, RNF114, SLC7A6OS, TACO1, PDIA4, RTRAF, HNRNPH2, EIF3C, SPIDR, HNRNPM, KRT84, RAB6B, SCRN1, ZC3H15, EIF4H, SPTBN1, PCNA, KRT5, MAP1B, VIM, ITIH4, HNRNPA0, GLRX3, DENND5B, SFN, SSX2IP, RPLP1, LAP3, PCNP, CAST, RNASE4, DES, VGF, SERPINH1, RAN, CIRBP, AP2B1, FKBP1A, PHB1, COTL1, HSP90AB1, ZNF334, LARP6, CAPRIN1, EEF2, PEBP1, TUBB2A, SARNP, EIF4A1, P4HA2, G3BP1, PIP, KLC1, ATP2B1, NDRG1, ALYREF, ACO2, EIF3A, METTL14, FSCN1, FLNC, PPP6R3, HABP2, ITIH3, TNC, EIF4B, BAG2, AAGAB, GOT2, FADD, GLO1, LSM3, CCT8, H1-4, PSMC6, OSTF1, PAK2, CALU, TMEM238

Column: 41467_2018_2926_MOESM7_ESM.xls-SupplData5-Unnamed_7
Caption: therefore affect cellular function, we also generated a proteomic profile from one sample of **5**  Supplementary Data 5
Genes (636): ATP2B1, EIF3B, ANXA1, SELENOM, PFN1, PABPN1, PPP6R3, YWHAG, LMNB1, UBE2L3, HRNR, KRT85, APIP, PXN, PELP1, PRKAR1A, PPIB, GCG, SH3GL1, HNRNPAB, MESD, PGAM1, PKM, CP, PDCD5, TUBB4A, ETFA, SUMO1, DPYSL2, DNAJB11, SPTAN1, CAPZA2, IFI35, H1-5, QKI, MCM2, ENO1, ATP5F1A, COL6A2, UQCRH, YWHAB, H4C1, STRAP, FSCN1, CSNK2B, BCAS4, CTNNA1, CFL1, SEC13, SLC7A6OS, CLIC4, KATNAL2, CTTN, CAPG, XRCC5, SEC14L3, VGF, CETN2, LSM5, RCN2, NFKBIB, ARCN1, LDHA, PTMA, RPLP2, OTUB1, NUCLEOLIN, SSB, ALB, PRKCSH, PPFIBP1, GSTP1, ARPC4, PA2G4, PSMD2, LDHB, SEC31A, ZYX, TOR1AIP1, CBX3, TXLNA, BAG2, PURA, PDHX, ARMC8, TMSB4X, PSMD1, SERPINH1, PRPSAP1, CAPN2, KRT9, EEF2, TMOD1, IPO7, ITIH4, MRPL44, PGK1, FLNA, APOA1, FKBP4, CAPZA1, TUBB, DDRGK1, RUVBL1, CKAP4, CSTB, CIAPIN1, PFN2, RCN3, PDIA4, DCTPP1, SYNCRIP, PIR, NUDC, HSP90AB1, SFN, FGG, C2orf76, PSMC4, PAK2, CLTC, GPX1, MTMR6, CLNS1A, PHB1, HSPA4, COA4, EIF3I, PEX19, SUB1, HS1BP3, SNU13, SH3GLB1, RPS3, GGH, USP5, GUK1, NACA, LMNB2, PCNP, EIF2S1, PAF1, DDX5, TCEA1, HSPB1, ETF1, YWHAE, GLRX3, LGALS3BP, KRT2, SSX2IP, CCT6A, VCL, LONP1, SLK, CALM1, RPL14, TPPP3, SCP2, HSP90B1, DPYSL3, TPI1, LARP1, KRT1, TACO1, RPS7, PSMA1, EEF1B2, FKBP1A, S100A9, CFL2, NUCKS1, RBM3, EMILIN1, RTRAF, GFM2, PFKP, PMFBP1, FASN, CD14, EIF6, AHNAK, RBX1, TWF2, SFPQ, HNRNPH2, PSMB6, BLVRB, SARNP, HSPA5, FLNB, SEPHS1, RACK1, SPTBN1, KRT10, ACTN1, BIN1, HGS, HBA1, KIFBP, SMS, TGFBI, CORO1A, KRT16, UBE2O, FBLN1, CYB5A, PPM1G, CTSD, APOC3, STAG1, ZC3H18, ZC3H15, CAST, DNAJA1, EIF4B, AP2B1, MAP1B, PQBP1, VIM, IQGAP1, TPM3, PTGES3, ZNF334, HSD17B4, RWDD1, S100A4, P4HA1, CNN2, AKAP8, KRT18, HYI, HNRNPL, GRID2, PIN1, NRXN1, LARP6, YWHAH, COL12A1, HINT1, ZFHX4, PGRMC1, SH3KBP1, RNF114, RCOR2, GSPT1, CACYBP, PCNX1, SHROOM2, S100A7, SRSF2, P4HB, PPIA, SF1, ALDOA, TDRD9, ASPH, TRIOBP, FADD, COPB2, CPPED1, ALYREF, LCP1, COL6A3, DARS1, TMOD3, RPS23, SF3B1, VASP, KHSRP, PSMC6, BTF3, AP1B1, PARP10, CSDE1, AHCY, RASA1, COL14A1, PBK, PPME1, PSMA3, CANX, TTC1, ACTN4, RAN, HNRNPH1, RPS15A, ARHGDIA, DAB2, CMPK1, SOD2, PDIA3, CA2, ANXA5, INPPL1, BANF1, ATP6V1G1, RANBP1, MDH1, S100A10, TLN1, ARPC3, HNRNPF, GRPEL1, KCTD12, VPS35, JAK2, HNRNPR, PDS5A, TPM4, EIF3F, ALPK1, CHGB, USP49, AHNAK2, ACO2, LGALS1, EIF3M, RPL17, IPO5, NOL3, ATRX, CHMP4B, POSTN, DDX39A, GLO1, NDRG1, ALDH2, CETN3, NASP, ALDOC, ARHGAP18, NES, MRPL46, BPNT1, PRDX1, GOLIM4, HNRNPA3, MRFAP1, CHMP5, YIPF3, PSMB7, COPS9, PSMB9, FN1, MYO5A, UBXN1, CHCHD4, FGB, WBP2, HK1, TKT, FGA, HCLS1, HNRNPU, COL3A1, SKP1, RRBP1, LRPAP1, ST8SIA3, LSM3, HABP2, DDX17, LUM, BASP1, PIP, B2M, NONO, FAM107B, DBN1, ACP1, PTMS, GSS, CAPRIN1, AKAP12, GYG1, SQSTM1, RPS28, ARHGDIB, CORO1C, GMFB, DCN, CCT8, GAPDH, EIF2S2, YBX1, AGA, NUTF2, PHGDH, SNRNP70, CUTA, FUS, CDC42EP4, TUBB4B, DYNC1I2, CALU, EIF3A, TNC, PCBP1, AKR1B1, CEP135, NAP1L1, KRT17, YWHAZ, KRT5, RNH1, COL6A1, CD44, EDF1, TFG, NAP1L4, GTF3C6, ARL3, ITIH3, USO1, PSMC3, INF2, MXRA7, RCN1, KRT14, MCM5, SUMF2, PRDX4, RANBP2, IDH3A, PSMA2, P3H3, TBCB, FKBP3, PCNA, COL1A1, ACAT1, MAPRE1, TUBB6, RPL22, CIRBP, NPM1, CRABP2, GOLGB1, C1QBP, HDLBP, EEF1D, RPLP1, CWC27, DES, PPA1, HSPD1, SGSH, QPRT, DNAH9, HSPA8, CALR, CHGA, RGS10, HNRNPD, CLU, APOE, HYOU1, EIF3G, CLIC1, TMEM240, SPIDR, ANXA3, PSMA5, TAGLN2, ABCG1, MIF, LRRFIP1, RPSA, TXNDC12, TMSB10, YBX3, BSDC1, NME1, MYOF, DENR, VDAC1, AAGAB, MYDGF, MYH9, DMXL1, PDIA6, SNRNP200, PRMT5, SDF4, APBB1IP, LMNA, DLG1, DAZAP1, DSTN, AK1, S100A13, TPM2, DENND6B, GSR, KRT75, YWHAQ, CAPNS1, MCM3, PCNT, TALDO1, HNRNPH3, CBX1, AIMP1, CRABP1, RBBP7, MAP1A, MIPOL1, CAP1, CNN3, MVP, CAPN1, QDPR, PLIN3, PDLIM4, PDCD6IP, LASP1, RNASE4, PLEC, PDCL3, TPT1, DNAJB1, KLC1, VCP, ATP5F1B, LSM12, DCD, DDX39B, CORO7, SSBP1, PEBP1, OSTF1, GPI, SCRN1, VBP1, IDH1, PCBP2, LAP3, ENO3, EIF4H, PABPC1, HNRNPA0, MSN, MARCKS, HEBP1, GOLGA4, ADRM1, MANF, WDR1, ACTBL2, CAPZB, SNX21, TIMP1, STIP1, FLNC, COTL1, GSN, BMS1, FUBP3, P4HA2, NUCB1, UBA1, DCTN4, IMPA1, NEFL, PAIP2, RBM8A, G3BP1, PSMA6, HEBP2, PGLS, SEL1L, ANXA6, COL1A2, PRDX3, HNRNPA2B1, VMP1, HNRNPM, GOT2, FTH1, GANAB, CD99, ECHS1, MYH10, YTHDC1, PPP1R7, SRSF1, NUCB2, PSMA4, VPS37A, TUBB3, TXNDC9, METTL14, SERBP1, ERH, MDH2, CAVIN1, MAT2B, HSP90AA1, CTSZ, HSPA9, SYAP1, PSME1, CCT5, PLLP, SZRD1, PRPF8, ANK1, TMEM238, BTF3L4, HSPA1A, SST, ELAVL1, ENO2, RELA, CYB5B, TARDBP, TMPO, S100A6, IDE, CA9, FAM114A1, SEMA7A, SATL1, MAP4, RPL11, KRT6B, NUDT5, PRKDC, BGN, FTL, HNRNPK, CCT2, CCT4, TUFM, CORO1B

Column: 41467_2018_2926_MOESM3_ESM.xlsx-Supplementary_Data_1-Unnamed_1
Caption: By using a 4-fold increase in microglia:bulk tissue expression as a threshold, we identified **1**  Supplementary Data 1
Genes (1154): SAMD9L, PLVAP, PATL2, PLD1, H2AC15, HLA-DQA1, NFKBID, CD84, MMP2, C19orf38, CTSC, HLA-C, PABPC1, LPCAT2, TNFSF13, HPGDS, CHCHD7, FCER1G, PRDM1, MGAT4A, ARHGAP9, ABCA1, PRPF40A, CSTA, SSR4, SH2D4A, MDM4, PLK3, STAB1, H2BC9, IRAK3, PIGY, RNF144B, TYMP, H4C15, CD180, ALOX15B, KYNU, MAP4K1, ATG16L2, FRMD4B, RHOH, TTC7A, RNASET2, CLEC4A, RNASE12, TNFRSF1A, POU2F2, ARHGAP45, XRCC3, SORL1, TRIM5, H2AC17, CORO1A, FGF20, GNLY, MYBPH, BCL2L11, IL10RB, CCND1, CALHM6, ADCY7, SRGN, MS4A14, H2BC3, PIAS1, STK10, GIT2, CYP2S1, LPXN, MFNG, RPGRIP1, RBIS, PRICKLE3, DPEP2, GAB3, IGSF6, PIK3CG, SLC25A19, SWSAP1, TMSB4X, ALOX5, GPSM3, SIGLEC5, SH3KBP1, ICAM1, FAM177B, BACH1, RPN2, REEP4, CD40, SNAP23, CHEK2, RIPK3, SPRYD4, VAMP8, ZDHHC12, FBP1, NOL12, CYBC1, ADGRG5, DUSP1, PIEZO1, TRIM14, PARP14, CEACAM4, OST4, C1QB, LY75, RAC2, GPR183, LIMD1, DISP1, ACRBP, VNN2, CPVL, GPR65, ANKRD22, IKZF1, CLEC9A, HK2, TMEM176A, TGFBR1, CEMP1, S100Z, OSCAR, COMMD10, SLC46A1, LILRB1, SH3TC1, POGLUT1, SLC2A9, TMEM150A, FANCD2, FES, MICB, SERPINA1, IL18, RASSF7, TMEM39A, OAS2, C1QA, APBB1IP, NMI, ATP8B4, CYFIP1, CD14, ATXN7L1, BMP2K, IL16, CD53, ARPC1B, ACKR2, CD69, POLD1, ETV6, LMO1, P2RX1, KLF6, LILRB3, SFMBT2, HAMP, TM6SF1, MAML3, TCF12, MOB1A, NAIP, TSPO, ACY3, SLC25A37, IL1RAP, TENT5A, ATP10D, LY86, IRF1, ADAP2, CELF2, KCNN4, TRPV2, THOC6, CAPZA1, DERL3, CD74, WNT5A, TMEM179B, STXBP2, BTAF1, ARHGDIB, BTN2A2, CTTNBP2NL, PTPN6, STAT5A, TRIM21, ADAT2, CYRIB, IFNGR1, APOC2, RNF166, CKLF, CHD7, APOBEC3C, DENND1C, LILRB4, ERAP1, TRABD, RPL21, CSF2RB, GUSB, TMEM86A, PAGR1, LILRA1, TRPM2, LPAR6, H2BC15, H1-4, ARHGAP15, CMTM7, PPP1R15A, ZNF207, ZFHX3, CREB3L2, CTTNBP2, MAFB, CTNS, ANG, ID2, OSM, VAV1, PLA2G4B, C1orf162, BHLHE41, SIGLEC14, RCSD1, OTULINL, BCL2A1, ITGAX, LILRA4, C1QC, CNTRL, AXL, SFXN2, ETNK1, GAA, LAT2, CLEC2B, ZSCAN25, MYO15B, SPC25, TSPAN14, TREML1, DRAM2, ITGB2, CDK6, FPR1, CLCN5, TAL1, RNASE2, ACP3, FGD3, MNDA, DHRS7, MPEG1, CHD9, TMEM119, SINHCAF, SHPRH, ZNF677, FCGR2C, DHRS9, TNFAIP2, CMTR2, LYZ, SPNS3, PIK3R6, SLC7A7, CSF1R, NAPSA, CCL3, SLC17A9, CARD9, RPA4, HMOX1, HNRNPF, DISC1, CD300A, LIMS1, B4GALT1, MPPE1, TNFAIP3, TNFRSF10C, CD300LF, TMEM176B, ZNF333, CEACAM1, CCL4L2, H2AC18, FHOD1, PAXX, A1BG, SLC2A5, SNX20, ESYT1, BCL2L2-PABPN1, SCPEP1, HAUS4, CASP4, NAALADL2, AIF1, WDFY4, C14orf119, CISH, ORMDL1, FCGR3B, TRIM25, HLA-DQB2, STK3, BTK, ZNF431, CYTIP, PLA2G7, LAP3, ADPGK, GLYCTK, GPR84, INPP5D, SIGLEC7, PPM1N, FGL2, CTC1, MAVS, LCP2, RPS26, SPDYE2, RUMY1, ADORA3, RUBCNL, S100A11, PIK3R5, RAB33B, ZNF660, NBPF11, PTGIR, PPP1R3B, S100A9, S100A8, RAB39A, CD93, GLDN, GIMAP6, LPAR2, LOXL3, HCK, SLC7A6, CLEC5A, SLC40A1, ACCS, SYTL3, CEPT1, EIF4EBP1, ZFP36L1, KLHL6, MIF4GD, PIGO, LIPA, CEACAM21, PGGT1B, PARP9, DOCK8, ANXA4, ADPRH, FPR3, TUBA1C, GBP3, MAB21L3, CD302, THEMIS2, LPAR5, LYN, IL18BP, SH3D19, MAN2B1, APOBEC3G, HLA-DOA, C3, H2BC5, ADAMTSL4, MFSD1, STEAP3, P4HA1, KCNE3, SH3BP2, CSF3R, H3C1, MAPKAPK3, TMX1, LTBR, FCGR2B, TRIM22, GAPT, TMEM273, ALPK1, LRMDA, MYO9B, WDFY2, ARHGAP4, SLC11A1, FCGRT, NT5C, SKAP2, ERV3-1, GDAP2, HELZ, LILRA2, CFLAR, CTSD, NR4A2, PLSCR1, DPYD, SHMT1, MGST2, SPINK9, TPP1, CCRL2, CACNA2D4, HSPBAP1, ARHGEF1, MS4A7, NUMB, RNASE4, ACSM5, ELOVL1, RGS19, MR1, AKR1B1, IFI16, DDX5, BLNK, REL, CTSS, PRKD3, TGFBI, CFD, EIF4A1, NOD1, KCNMB1, FERMT3, TP53INP1, LILRB2, H4C14, PDPN, SQOR, SFT2D2, ARSB, TRIM38, FTL, GMIP, IRAK4, BANP, SNAI3, ANKRD44, PSME1, COLGALT1, EFNA4, CMTM6, KBTBD12, TLR3, TIGAR, CD226, ITGA5, TIFA, IL2RG, PLB1, NPC2, RGS16, ARSA, CXCR4, CIDEB, MX2, VENTX, SSR3, CRLF3, PTAFR, CH25H, MYD88, ARHGAP25, EHD4, PTGS1, RHBDF2, IFI44L, RCBTB2, HERPUD1, ZNF780A, IER3, GK, DDIT4, DOCK2, SERPINB9, BATF, CSF2RA, SOCS6, CDC42SE1, UBA52, MSR1, CGAS, ZBED6, MCM9, IGFLR1, RNF135, RAD51B, PTPRC, PCK2, DPAGT1, EVI2B, DCLRE1C, DZIP1L, HEXA, CD163, PLAGL1, SPATA13, DOCK11, DOK3, P2RY12, ST6GAL1, SAMSN1, SYNGR2, TLR2, SP140L, TNFSF8, SLC9A9, RAB20, IRAG2, USP6NL, GPR132, C5AR1, PTPN2, HLA-B, ERN1, RACK1, GIMAP5, MORC4, LCORL, PDK1, PRKCD, TMC8, NRP2, SMCO4, CD4, CCL3L3, GNB4, LPP, TMEM156, TMEM109, TAP1, FAABTP, PDK3, DAPP1, NFAM1, CXCL16, P2RY6, H2BC18, CLEC7A, ORMDL2, MYCBP, ADA2, ZNF143, PDCD11, LCP1, HLA-DQA2, ZNF347, GPATCH2L, LCOR, C2, CREB1, MYO1G, LHFPL2, RASGRP4, SSH2, CCNH, HSPA6, STAG3, SLC29A1, TEFM, JAK3, FOXN3, MAP3K8, TREM1, H2AC16, H2BC17, SRGAP2, ENTPD1, ATG7, RASAL3, FCER1A, CTSB, SP110, SPTLC3, ARRDC5, IPO4, MMP14, SERPINB1, ITPR2, HAAO, SHKBP1, EBI3, IRF9, ELL, LTC4S, TNFRSF11B, SIGLEC9, PTPN7, HCST, HCLS1, MRE11, VMP1, ARPC3, NRROS, SF3B1, BATF3, RB1, RGS1, IKBKE, IL1B, FUCA1, PYCARD, PSTPIP1, RFT1, DENND2D, B3GNT5, TMEM52B, KCNK6, MLKL, HLA-DQB1, SIGLEC11, LIPG, GPR34, LYVE1, GBGT1, C12orf75, PALD1, HLA-E, SPN, SELPLG, SSR1, GCNT2, SMAGP, UNC13D, TNFSF10, HFE, RREB1, SLC15A3, SIRPB1, PARP8, CCL3L1, NFKBIA, SLC50A1, NAGA, TMLHE, RNF213, AGO3, HLA-DPA1, PSTPIP2, PGGHG, PHC3, UBA7, TMEM35B, HSPA1A, TRAF3IP3, TEP1, ARHGAP24, MS4A4A, DAB2, LATS1, ALOX5AP, TMEM106A, MED12L, NIBAN1, CD300C, TET3, CABP4, CYTH4, CD33, ZKSCAN8, H4C3, FCGBP, CAPG, FER, ATG10, RGS10, ZNF737, HNMT, GMFG, H2BC12, CTBS, H3C3, IL10, MSH5, ZNF124, CYTL1, LRRC75A, RUNX2, ZNF563, BTN3A2, LILRA6, SIGLEC10, FMN1, STING1, TNFAIP8, PILRA, ALDH3B1, DNAJC3, VSIG4, M6PR, CARD8, TTLL4, SPINT1, H3C4, MS4A6A, CCL4, HSPA1B, CLN5, HLA-DMB, DOCK4, DALRD3, IFI30, SLC37A2, ZNF678, H2AC8, GRN, TNFSF13B, EAF2, ADGRE2, FUOM, TIPE2, IKZF2, TENM4, BIN2, KLHL28, CASP10, MCM5, HLA-DRB1, IL13RA1, HERC3, SYT6, ADAM28, CYSLTR1, ZNF562, UTP15, CYB561A3, FAM111A, ASGR2, CXCL8, NINJ1, TNFRSF12A, HAUS8, H3C10, CCR1, H2AC19, TNFRSF14, H2BC26, LRRC25, RYR1, H2BC11, RGS18, MYO7A, METTL27, DEF6, ZNF490, NFATC1, TPK1, INKA1, HDAC9, ADGRD1, SAT1, SP140, TREM2, ZNF460, NLRP3, P2RY13, PLCG2, CSKMT, PGM5, IL4I1, ZC3H12A, C6orf62, CMKLR1, GNG5, SCAMP2, F13A1, MYO1F, PGM2, TTF2, HACD4, FLVCR2, CARD11, GPRIN3, HPS1, TAPBPL, SIRPB2, EIF3CL, ABHD11, HLA-A, CCR5, UTP6, H2AC25, SCIMP, GAL3ST4, AKR1A1, ABRAXAS1, TMIGD2, PRIM1, EMB, STK4, NCSTN, M1AP, CCL4L1, H2AC13, TXNDC17, SCIN, RPS19, MKNK1, SIPA1, SELL, TAGAP, C12orf42, THBD, POLD4, EGR1, PLAUR, IRAK1, NCF1, TET2, RNASE3, ITPRIP, RHOG, MFSD11, TMEM255B, FGR, GPX1, ZNF836, RUMY2, FOSB, TMCO6, ITGAM, RBM47, H3-3B, NABP1, SUSD6, WAS, SLC8B1, GALNT6, RENBP, ASAH1, P2RX7, SLC7A6OS, IL15, LAIR1, NOP10, IGF1, GNGT2, CD274, FOXP2, H4C11, C3AR1, PTPRE, S100A4, ADRB2, TNF, POLM, IRF8, FLI1, ABHD3, SH3BGRL3, DPH6, CASS4, NRM, NCKAP1L, FCGR3A, TMEM220, ATAD2B, TASL, SULT1B1, TBXAS1, SPP1, PRIM2, SPCS1, SPATA6, STARD5, ITGAL, LGALS9, VSIR, SSH1, SLC37A4, ANKMY1, VMO1, CLEC2D, CHRFAM7A, BARD1, MYC, FCGR2A, ENG, MUS81, ST8SIA4, SOAT1, DDOST, H4C12, ABHD15, PSMB8, ST3GAL6, FGD4, CIMAP1B, ACSL1, TLR6, ARHGAP11B, OXA1L, NFATC2, ZNF100, RIN2, DENND3, RNASE6, TLR5, ARHGAP6, P2RX4, GHRL, PYGL, RUNX1, PSMG2, SLC26A6, CFAP74, ARAP1, PLXDC2, USP15, SP100, CD58, DOK1, FOLR2, SPPL2A, HLA-DMA, RPS17, SUSD3, TNFRSF10B, ARID5A, SPP2, SLFN11, ST6GALNAC3, SLAMF8, CNFN, NFKBIZ, TYROBP, OLFML3, PSMB9, PRAM1, FMO5, ARHGAP22, SLC29A3, COQ2, TRIM34, TCIRG1, LAPTM5, FAM86B1, SIGLEC8, SLA, TLR10, FXYD5, NPL, RIN3, CLIC1, EML4, ATF7IP, CXCL12, ARHGAP27, NUDT17, SNX29, NR1I3, MANBA, SLC1A5, HNRNPH1, PLA2G4A, SMAD5, TNFRSF1B, DSC2, TMBIM4, GIMAP2, PMFBP1, H4C5, GIMAP4, CX3CR1, CMTM3, OLFML2B, NBEAL1, FOS, IRF7, MIS18BP1, ZNF814, FCGR1A, RNF138, MTAP, AKAP13, MLX, STT3A, LSP1, CD55, EFCAB13, GOLGA8N, FYB1, TMC6, SH2B3, GYPC, NAT1, CIITA, CD68, HAVCR2, MTSS1, RGS2, MYOF, ABI3, NCF2, CYBA, PIAS3, LY96, OLR1, PIM1, H2AC20, BNIP2, CPED1, BTG2, DAGLB, NPIPA8, CALHM2, PIK3AP1, GSDMD, MSLN, HPSE, GLIPR1, PPT1, OSBPL3, PARP4, TRPT1, NUP85, CPM, ABCC4, PLAC8, PTGER4, PAG1, GIMAP8, LST1, ZNF90, CD37, CASP8, CXXC1, PLEK, ARHGAP30, PLAU, PCED1B, HLA-DRA, ANKRD10, CYBB, AOAH, RPS6KA1, DSE, IL10RA, NLRC5, FCAR, ABCC3, PLCB2, H2AC11, OAS1, EPSTI1, CD86, GIMAP1, SLC25A35, ABCB4, CRTAP, ZFP36, HHEX, CARD16, H2BC21, SNX2, CNPY3, SLCO2B1, RCN3, GPN3, A2M, SLC25A45, BST2, GLB1, ULK4, AEN, AKNA, RASSF4, PROCR, CTSH, NHLRC2, POLR3E, HLX, ZNF816, EEF2KMT, SPTLC2, SLC66A3, DTX2, TFEC, ARRDC1, NCF4, DDX60L, FAM241A, UCP2, MTHFD2, B2M, TLR7, GLA, RNFT1, ZFP36L2, PARVG, SLC16A3, DNASE2, SUMO4, IRF5, APOC1, ARL5C, BNC2, ACAP2, PLD4, TMEM71, LACTB2, SLC51A, PTPRJ, PLBD1, H2AC6, CASP1, IL17RA, ENO3, ZNF85, PLA2G15, CYB5R4, H2AC7, CYB561D2, MMS22L, TMEM37, N4BP2, TLR1, HLA-DPB1, AUP1, APMAP, FGD2, MRC1, PTBP3, DHRS3, EIF3G, HLA-DRB5, SASH3, ELK4, SYK, RNF217, SRGAP1, ADM
